Paper: PMC7056857
Gene lists read by software from the paper's tables and supplementary files (Rummagene). Names were converted to human gene symbols, whatever the organism studied; row order is not kept.

Column: mmc6.xlsx-Table_S2-Table_S2_Gene_clusters_identified_from_the_trained_phenotype_map
Caption: Supplementary data 6
Genes (1319): PDZD11, CCDC86, SEC31A, HAPSTR1, PIGT, RPS10, CTBP2, GNAI2, SLC2A1, SNTB2, FUT8, AIP, FGFR1, PRKCA, MCTS1, RTRAF, STX18, PDSS2, TMED10, EBLN1, NRDC, SCAF1, KAT6A, WDR4, MRPS18B, ITGAV, TAL1, TEFM, MYCBP2, MRPS18C, PLEC, ZRSR2, EIF2D, CSNK2B, PTPMT1, RACK1, ATP6AP1, ARHGAP17, KICS2, SPCS2, TASOR, PIGS, MRPL54, FBXL17, SEPHS1, POLR1G, SALL1, ZEB2, ADM2, PIK3R4, SNX21, LDB2, VPS29, TRPS1, WDR82, SLC39A10, QKI, ACTR3, HGS, CNBP, PUM1, TSC2, ANKFY1, MXI1, CHD1, GFPT1, SALL3, EBF3, ZNF48, SFSWAP, EXOSC1, EARS2, GNAI1, MSL2, CDKAL1, RALGAPA2, MRPL23, MPP7, NUDT2, HTR7, PDCL, MAOB, ALG6, PRMT1, ABLIM3, SMAD5, PTGFRN, RHOH, SSR1, THSD4, DEPDC1, GANAB, RESF1, VGLL4, ARID5B, ENAH, SLIT2, LRRC4C, ZMYM2, KMT2B, USP36, E2F7, MBNL1, ZCCHC8, COP1, SMG7, PXMP4, KDM5C, SMOC2, ZNF462, REPS1, PIGW, SEPSECS, KANK3, ZNF410, MED15, TLK2, SYT1, PIGF, TIMM17A, MIPEP, MTPAP, PAXIP1, TMEM163, AKAP12, HS2ST1, ZMYND8, MLLT10, UCHL5, RBM5, FBXL7, PHKB, PTCD3, CSNK1A1, BTF3, CORO1C, DMRT1, NOSIP, EFNA5, SMG9, CERS2, ZNF69, MRPL51, ASCC3, SRD5A3, RPTOR, GADD45GIP1, ZC3H4, LBR, WDHD1, C3, CEP112, CADM1, GNG12, MOGS, SETDB1, INPP4A, DLG1, TPI1, URB2, PLCL2, EIF1, FRS2, ADGRB3, ABCA13, LAMTOR5, USP46, SEC62, PPEF1, GNG5, FZR1, TBCK, AKT3, HIC2, WRAP53, DEGS1, TRUB2, DHX36, C1QBP, CARM1, TCF7L1, YAP1, PPCS, SYNRG, CLYBL, CACUL1, ZNF236, GFPT2, PIP5K1A, BMPR1A, DHX29, SPG7, OTUD5, MECP2, USP48, BLTP2, MRPL21, CLEC2B, DOK6, FBXO42, DLEC1, IMPDH2, TOP1, CCPG1, MED29, TMEM117, RAB10, NFYB, MAML1, CLIC2, LRBA, EXOSC8, MSR1, FBXL5, GTPBP8, TBL1X, TLN1, SOX5, CASC3, UBXN7, ATP5PB, ITGB1, CDH10, MRPL40, SBDS, ELOB, CCSER1, NSF, PTK2, GRM8, AHRR, DPH6, CDKN2C, BAZ2A, ZMIZ1, USP8, PRKD2, SRRD, PYROXD1, ATP2B2, RRAS2, SPTAN1, CENPT, ATP5MG, TRNAU1AP, ILF3, THAP4, MAP2K6, CNTNAP2, CCDC170, G3BP1, NRBP1, IFNGR1, RPL36A, CHPT1, TADA2A, FBXW7, TAF4, LAMTOR3, ATP5F1B, DNAI2, NPRL2, GRM7, DNAJA2, TAF10, GATAD2B, SACM1L, ZNF804B, CREBBP, UBAP1, TCOF1, SGMS2, UNC13B, SMURF1, RICTOR, SUPT3H, ZC3H13, BMPR1B, NKX2-2, PALM2AKAP2, RAB1A, SHQ1, MYH9, PARVG, ZBTB14, C1D, CRAMP1, LCMT1, SDK1, LATS1, PCDH15, FAM234A, PGD, PIGO, SGCZ, EYA4, MAP3K4, EPHA5, TNRC6B, B4GALT5, FOXE1, CHRM3, MLLT1, MNT, YBEY, NCOA2, MAML3, CTNNA3, MED13L, BACH1, ALG13, ASCC1, ARHGEF12, NFYC, BIRC6, SLIT3, NLK, AZIN1, PRMT3, PLEKHA5, TMEM33, ATXN2, ST8SIA4, ADNP, ZFAT, ADAM10, PPA2, WWC2, SPTBN1, FLNA, SPAG16, KDM2B, ATP2A2, IPO9, GANC, DDA1, TMEM62, TTYH3, RPN1, MRPL33, MYBPC1, AATF, TSPAN16, CD44, TMEM131L, TSC22D2, ATP5F1E, INO80E, CNOT4, DKC1, SETBP1, CSDE1, UPP2, TAF1B, GPBP1, ZSWIM2, LRPPRC, CTNNA1, GNAT3, CDKN1B, EXOC4, SLC30A1, LAGE3, TAF3, EMSY, EIF3K, TMPO, SRF, TRIP12, RAB11FIP2, AXIN1, TMEM116, GCH1, TMEM131, BMERB1, B4GALNT2, TMEM208, BSG, ATXN2L, SELENOI, COQ4, PPP3CA, KLF11, TRMT61A, PPAT, MAGED1, KPNA6, RSF1, ZNF143, FLVCR2, R3HDM1, HARS2, NF2, UBE2M, SMG1, FOXN3, CDK10, KIAA0232, SCNN1B, PPP1R2, SIMC1, NUFIP2, MRPS9, EIF4G3, PHF8, MAGOHB, SOCS1, SSR3, MAP2K3, CXCL12, CPEB3, YJU2B, HSD17B12, PIGP, STIP1, HIBADH, ARHGAP44, PDCD5, RABIF, WDR72, WDR37, MRPS23, RIC8B, IL1RAPL1, GCN1, UQCRC1, MEIS1, GIGYF2, PBX4, BRWD3, CDH2, ZZZ3, APAF1, ZNF644, WDR24, ANO3, RAD54L2, OVOL2, DEPDC5, UBE2H, MYO10, NCOR1, AP1M1, CLPB, CNOT9, STRAP, RBM27, ENO1, PRORP, BRD1, SLC8A2, CAPN9, IST1, GTF3C2, GTF2H3, VDAC2, GRB2, HECTD1, FAM171A2, ASH1L, SEC63, YWHAE, HSP90B1, FBXL3, FGFR2, FOXK2, PIGU, CELF4, WWTR1, MPDU1, SAMD1, CDK2AP1, SMG8, ITFG2, GGNBP2, ASXL1, TOP3B, SPAG9, PDPN, MACROD2, MPHOSPH6, SPPL3, PPP1R18, UBE2L3, BPTF, GRID2, VMP1, RBMS3, PHF21A, RPL22L1, RPL10, EHMT1, LAMTOR2, IGF2BP1, MAST2, DEK, TXNDC17, NMT1, SERBP1, SUMO2, ATP13A1, ADAM18, TIMM8B, TCF12, SYT14, CPNE7, FOXO3, MRPL35, SLC44A2, LCORL, MTHFD1, VPS39, TRAPPC12, NEDD9, DOCK3, TRIR, BBX, NRXN3, EXT1, PFKP, PAK4, CSMD1, ZMYM4, JMJD1C, GPAA1, DEFB108B, ZNF292, ZNF529, PIGM, GNB1, IL34, LARP4B, RPL22, ALG9, CDH6, ATAD3C, PRKD1, LUC7L2, SLC37A3, SBF2, DNAJC13, PARL, AEBP2, ZFHX3, EXOSC10, UBE4B, YTHDF2, PRKN, RPS27, CUL5, ATG14, AP2M1, PITPNC1, MECOM, PTBP1, PRKCD, DVL3, POLR3K, PPRC1, SAMHD1, GPR107, SGMS1, MED27, PHLPP1, SLC4A7, INO80C, GPI, ARPC2, ANKRD17, ZNF578, RAPGEF1, UBAP2L, EXOC2, SNX32, CUL1, ADSL, TADA2B, MON2, GRAMD1C, CNOT11, CASP7, TMLHE, USP22, ZNF329, XYLT2, ARMH3, SINHCAF, CNTN6, NSD2, RBL1, ERC1, UBA5, MYO1E, RFX3, ITCH, STRN3, LARP4, POLR1E, PXN, IL1RAPL2, ACTR2, KDM5A, PTPRM, DDX10, CASK, USP32, CTBP1, PRKAR1A, TMEM174, MRLN, ATP5MF, LMBRD2, ADAMTSL1, WDR20, MRPL18, GTF2H5, NDC80, ITGA4, AIFM1, PXDNL, NLGN1, OPA1, RHOA, UVRAG, SCARA5, POLR3B, TEX11, HK2, GATAD2A, PCDH11X, PCGF5, OGT, NSD1, VPS16, CCDC47, IRF1, UBR5, ZNF516, ATP5F1D, RERE, PARN, INSR, BCL2L1, PHF20, ACTR8, CNOT10, MIB1, PTPN23, C19orf53, THRAP3, ZNF787, MAPK14, KMT2A, QTMAN, CHD9, B3GAT3, PITRM1, RAPH1, TMC5, KCNT2, JAZF1, KHDC4, VPS72, ZNF680, GABRB1, RPL7L1, ATP5PD, FAN1, SUPT20H, CD48, LRRC41, SLC24A5, PET117, MALRD1, DMD, CRKL, HEATR3, SEC23IP, DNAJC5, XPO6, ZNF793, SLC35C1, YBX1, UBR2, WNK3, CDH12, HCFC1, TCEA2, AUTS2, IL6R, PDS5A, CTCF, DLC1, DNTT, PDIK1L, PCMTD2, TULP4, PGAM1, PAWR, UNC13C, WWOX, DACH1, MICU1, UPF2, HSPA9, RABL3, NOX5, KAT7, GPX6, CYB5B, TMEM135, CCDC39, EP300, SERPINB5, BTLA, EBP, FERMT2, RAB3A, GPC4, HMCN1, EIF4A1, ZC3HAV1, WDR45B, RCC1L, METTL1, HERC4, ZNF609, RIMS2, KY, TMED2, EPHB1, PIGL, NPRL3, TEAD1, CCL26, CMTM6, EHF, NCALD, ZFP91, WDFY3, MTX1, CUL3, SREBF2, ALG5, VPS37A, POLRMT, RB1CC1, GTF3C4, STAM, DOT1L, PGCKA1, ZNF185, PBX1, HNRNPF, DDHD1, MRPL15, TRIP11, RIC8A, CDH1, PPIG, AFF2, ERN1, MBTPS1, FOXP1, FAM193A, HOMER2, SND1, IMMT, COASY, ZNF566, NXPH1, TM9SF3, TRAPPC13, MRPS35, MLST8, AP3D1, NRXN1, STAU1, RBM10, ZNF638, TAFA5, DENND6A, SP1, NDRG3, ATE1, SLCO1A2, MBD3, PIGX, MTG1, HTT, PDSS1, RORA, ZDHHC15, RFT1, ANP32A, SPCS1, LAMTOR4, TAF11, MAX, FRK, MAP1LC3A, DNMT3L, SCD, TMEFF2, MRPS27, MTMR9, SGK1, LGR4, CABIN1, MGAT4C, DSG2, ZFX, CEPT1, C12orf75, ANKRD30A, STT3A, ADGRG4, RUNX1T1, LHFPL3, ABCC1, MRPL30, ELMO2, PPP2R2A, PRPF39, PTPRD, BMPR2, AGAP5, CFDP1, CTDSPL2, UBA6, BRD3, MARCHF6, CCNQ, DLG2, TFAP4, HDIP1, RB1, GAREM1, ESR1, SOAT1, TRERF1, EZH2, TFAP2C, SCAP, AP3B1, FBRS, ILK, MRPS28, LRRC1, FIS1, ZFR, GTF3C6, EFHC2, GNAI3, MKX, RBPJ, AFDN, DCAF7, ATF7IP, APC, TIMCC, MED24, SCO1, TAOK1, BICRA, CSNK2A2, CHD8, NCKAP1, KMT2E, PBX3, CDKN2A, CHD4, CHMP5, MBIP, PPHLN1, KRAS, MED18, DYM, DNAJC2, NDC1, LIN28B, MRTFA, DDX21, SIAH1, PRDM15, SNX4, VPS35, FUS, RALGAPB, ITGB5, TLK1, BDP1, YEATS2, MRPL20, BAG6, SAV1, MPRIP, GPC3, NAA10, PIGK, KLF7, PGGT1B, APBA2, FAF2, STAT1, VPS50, PRKCE, GTF2I, FUBP3, TCF7L2, DIAPH2, XBP1, PMM2, JAK2, DRC4, MYH14, JAK1, AGAP1, TRIM71, XPOT, MORC2, MERTK, ARNT, BAP1, NONO, VAPA, ARHGAP21, RAB6A, KDM2A, OIT3, SP3, DOLPP1, MRPL2, ACACA, RNF146, MGAT4A, UBA3, SPTSSA, FKBP1A, NCOA5, TXNDC15, TLCD3A, EYS, PEDS1, RPUSD4, SLC1A2, PAK5, SMG6, CTNNB1, STK11, SUZ12, DIDO1, ERF, IGSF11, HAUS7, RSPH1, LRRC42, F2RL1, TSEN15, LRP1B, UFL1, EIF4E2, MAP4K4, SLMAP, UBASH3B, RDX, ZNF26, MIDN, ADGRL4, CTNNA2, VBP1, EEFSEC, ZC3H11A, LDLR, PTPN2, GMPS, TOPAZ1, AGPS, OGA, ALG14, HHLA2, NPEPPS, TRPC7, CHP1, LINGO2, PIGH, KEAP1, VPS41, MRPL48, LRP6, NUP188, ZNF318, RAB7A, BMP7, SNTG1, LMNB1, TNS3, MARCHF5, C2CD3, ATP8A2, CACNA1H, LEMD3, VPS33A, HECTD4, TRHDE, CLTCL1, ATP1A1, MTF2, TMEM26, PARD3, FRYL, GSK3A, MEIS2, GRIA3, SEMA5A, CAP2, USP31, TAF1D, SPTLC1, LMF1, EIF3J, GULP1, ZSCAN18, ATP10A, CREB1, PTPN11, PPP5C, CTNND1, RNH1, MICAL2, BRD4, SPEN, HUWE1, ASXL2, STT3B, GREM1, KDM1A, TSLIG3B, WDR59, NARS2, PPTC7, RYR2, RPE65, MCUB, UBE2G1, ARL14EP, CTDNEP1, MAP3K20, EIF2A, DPM1, OSTC, ANKRD11, SGF29, TMC1, ZFHX4, CCDC102B, SLC22A15, TOP3A, RCC1, H2BC12, SSBP1, TM9SF2, PGM3, RANBP1, NAE1, CLIP1, ATP5MJ, MPHOSPH8, FRMPD1, KCNE3, VPS45, WNK1, TKT, VPS11, DUSP9, COQ3, CERK, SPTLC2, PKNOX1, UBE3D, FCF1, IGF1R, SDHAF3, PDAP1, RAP1GAP2, PSIP1, USP7, REPS2, RRP8, AMOT, SLC35B2, KCTD13, ANKRD13C, ILF2, MTCH2, SMAD4, ADGRD1, MMP24, ZNF341, ATXN1L, SKA2, HSPA14, B4GALT7, YME1L1, PLXDC2, ATRNL1, UBR1, ALG8, NPM1, PYM1, GPR158, KCMF1, RPL29, F2R, GMDS, RBM33, SURF4, CD274, ESCO2, BCOR, FSTL5, TOMM40, STK3, DNAJC7, STAG2, DDRGK1, TTBK2, CNTNAP5, ARAF, ATP10D, PIGB, ZBTB11, SLTM, PLCG1, CCAR1, DTNA, ATRX, TCEA1, EED, CAND1, APCDD1L, DNAI7, CHORDC1, TMCC1, SEC14L1, AFG2A, LONP1, PROX1, ST6GALNAC1, PHF12, SFTPB, DLG3, WDPCP, DEUP1, TANC2, MACO1, EWSR1, PIGQ, GSK3B, CIRSR, TBL1XR1, USP34, PFN1, TNKS, EIF4B, PA2G4, TMEM41B, ZSWIM6, MAGI2, NDUFV2, AP1G1, GPATCH8, ZNF148, MRPL4, L3MBTL3, VPS26A, HDAC8, EIF3L, ZNF569, NECTIN2, FBXO47, FAAH2, TNRC6A, PKN2, SPOCD1, PRKCB, CYP51A1, STX7, SSH2, CADM2, ADAMTS12, MBTPS2, UBE2G2, LIMS1, FOXK1, CHD2, CSNK2A1, UBE2E3, RLIM, CUX1, CDH9, COX7B, ARHGEF18, PTMA, PRKDC, CYCS, PACSIN2, CAB39, CCM2, PMVK, TAF13, GNAQ, MRPL3, RNF145, VCL, WDR44, PARVB, MAPKAP1, SHOC2, PTPN12, CHD7, RREB1, CERT1, AKT2, ADAT2, ATP5PF, PROM1, ADRM1, CFAP53, CAPRIN1, SSB, NECTIN4, MAPK1, DYRK1A, TAF6, PSMG1, THAP12, BAZ1B, TSEN2, SP2, MED16, PIK3CA, COQ5, KCNK2, MAP4K3, ARPC4, MKLN1, AFTPH, TSC1, YES1, PDZD2, SIN3B, AGBL1, FAM50A, WASL, IFNGR2, ZNF611, RCOR1, UGP2, HIRA, MED1, SMS, MRPL27, CCDC6, TASP1, CCDC91, ANGPTL4, SZT2, NR2F2, PIGN, ITM2B, FNDC3B, ABCC5, CDK19, MAPK3, PDZD8, HNRNPD, ICMT, GOPC, QRICH1, TECR, EIF5B, HNRNPA1, MSMO1, PAN3, MYOCD, SMARCA5, TLR4, UBE2K, AHCY, SLC7A5, CD200R1, DCPS, DNMT1, AARS1, MGA, TAF1, CDC50A, LCLAT1, CDC42, MRPS25, MAP1B, PLEKHA3, DDX31, ESD, GNA13, FLCN, ZNF718, NR1H4, SRP14, MRPS6, STYK1, ING5, TIMM50, GNAL, ESF1, VPS13D, VPS18, DAP3
